Paper: PMC8400286
Source: Rummagene, which extracts columns of genes from supplementary tables. Genes are given as human symbols even where the study used another organism, and not in the table's order.

Column: pharmaceutics-13-01254.nxml--Formulation
Caption: spray-drying gas flow rate did not have any effect on the yield (Figure 1, **Table 3**)  Cospray-dried powders of roflumilast (F1 to F9) with L-leucine and trehalose, their spray-drying yield, and particle size distributionD10 (µm)F1F2F3F4F5F6F7F8F9
Genes (7): ATP5PF, F2, F3, F5, F7, F8, F9
